Gene lists read by software from the paper's tables and supplementary files (Rummagene). Names were converted to human gene symbols, whatever the organism studied; row order is not kept.

Genes (56): AADAT ACADM ACADSB ACP6 ACSF2 ACSF3 ALDH1L2 ALDH2 ALDH4A1 ATP5F1D ATPAF2 BCKDHB BCKDK CCDC90B COX4I1 COXFA4 D2HGDH ECI1 ETFA ETFDH ETHE1 FH FKBP4 GCDH GSTZ1 HADH HINT2 IDH1 ISCU LARS2 LETM1 MCCC1 ME2 MTCH1 NDUFA5 NDUFA8 NDUFAB1 NDUFB5 NDUFS8 NIPSNAP2 NOL3 OAT OGDHL OXCT1 PDE2A PPM1K PRODH PYCR1 PYCR2 QRSL1 RTN4IP1 SCP2 SIRT2 SLC25A24 TIMM10 TIMM9
Column: Table_2.XLSX-Sheet1-Unnamed_11
Caption: which 35 proteins were upregulated and 22 were downregulated in yak compared with cattle (**Supplementary Table 2**)  Click here for additional data file

Paper: PMC8438127
